Paper: PMC12071403
Source: Rummagene, which extracts columns of genes from supplementary tables. Genes are given as human symbols even where the study used another organism, and not in the table's order.

Column: cells-14-00629.nxml-Table_1-Symbol
Genes (17): IL9 IL10 IL2 CCL3 IL6 IL4 PPBP TNF IL5 CCL2 PF4 IL18 CCL11 IL7 CXCL10 CCL4 CCL5
